Source: Rummagene, which extracts columns of genes from supplementary tables. Genes are given as human symbols even where the study used another organism, and not in the table's order.

Genes (13): PGR PRKACA MAPK10 STS ITGAL PLK1 CA2 BACE1 SHBG AR ALB GC SULT2A1
Column: ECAM2022-5469795.nxml--Gene_name
Caption: symbol and gene ID. Furthermore, 30 goals were listed based on the Z-score ranking (**Table 1**)  Target prediction of bufalinAKR1B1AKR1C2CHEK1MAPKAPK2NQO1NR3C2CASP3CTSBSRCESRRGNOS3RORAESR1BMP2APOA2

Genes (15): ESRRG NQO1 MAPKAPK2 CASP3 BMP2 NR3C2 APOA2 SRC NOS3 AKR1C2 RORA ESR1 AKR1B1 CHEK1 CTSB
Column: ECAM2022-5469795.nxml--Gene_name_1
Caption: symbol and gene ID. Furthermore, 30 goals were listed based on the Z-score ranking (**Table 1**)  Target prediction of bufalinAKR1B1AKR1C2CHEK1MAPKAPK2NQO1NR3C2CASP3CTSBSRCESRRGNOS3RORAESR1BMP2APOA2

Paper: PMC8816594
